Paper: PMC11102163
Gene lists read by software from the paper's tables and supplementary files (Rummagene). Names were converted to human gene symbols, whatever the organism studied; row order is not kept.

Column: 12014_2024_Article_9486.nxml-Table_2-Name
Genes (9): MYLK MYL6 PCBP1 FLII SPTA1 C6 ARPC1B SORL1 OLFM1
